Paper: PMC6958619
Source: Rummagene, which extracts columns of genes from supplementary tables. Genes are given as human symbols even where the study used another organism, and not in the table's order.

Column: 13293_2019_278_MOESM4_ESM.xlsx-Gene-Chr-Association-Gene_Name
Caption: the contribution from autosomal genes in every aspect: absolute number (Table 2, Additional files **4**)  Additional file 4. LTEEG data and analysis. This Excel file contains 3 sheets: the first with the gene-chromosome association, the second with the analysis, and the third presents excluded genes. It formed the basis for Table 2 and Fig. 3
Genes (1372): KIF4A WAS CABP4 SYK FAM163A IL1RN CLEC2D IHH MMP9 CCR4 TCL1B SLA2 PF4 PLK1 AURKB GPR142 RAD51 SSTR3 KLHL6 KRT13 H4C14 SATB1 RRM1 EPHB6 TNIP3 PPP1R16B TRIP13 PSTPIP1 TCF7 CD163L1 PLEKHO2 SPC25 MCEMP1 CCL24 HLA-DPB1 CENPM DBF4 C10orf105 NDC80 FOXE3 CALN1 RUMY3 CCL17 NOX5 MMS22L LRRK1 LAT2 CYP2F1 CEP135 LTB CD5 NTN4 ELF1 TMIGD2 GDPD2 GDPD3 CCR1 FAM9C SAMD9 SIM2 ZBP1 APBB1IP NABP1 LILRB4 S100Z SCAI UPK3BL1 MTRFR ADAMDEC1 C11orf21 CD200R1 STK10 KIF20B FCAMR ESCO2 H2AC8 RAG2 DOCK2 RMI2 PCNA SAMD1 PRSS27 PTCRA ABCA13 KRTAP29-1 SLC46A2 TUBB1 H1-2 H2BC3 SERPINB11 KRT4 H4C4 GJB5 CDCA3 ARRB2 CD1E IL27RA GPR82 NLRP4 GALNTL6 FAM178B GRHL3 H2BC14 H2BC26 ZNF492 CD70 PDE7A STAP1 CCL20 LRRC61 APOBEC3D PSORS1C2 CLNK IPCEF1 LY86 IL22RA2 FGD2 FUT3 LY6G6F PPL SOWAHD NLRC3 ADGRG5 DLL1 TTK SPIB MCM3 PADI1 GPR15 PBK IL7R PKD1L3 ZNF367 SPRR2A SOX15 CD4 FCRL3 H4C2 CD300LB EZH2 SLURP1 ASPM HK3 UCP2 LGALS9 CD33 CD40LG STK17A LCK HLA-DOA CD22 SLFN12L H3C6 WDFY4 HROB CCR9 H3-7 SIGLEC9 CXCL10 MCTP2 H2BC11 PYHIN1 CHD1 CBFA2T3 IGSF6 H1-3 BUB1B RHOH TYMP CD27 CD48 BDKRB1 FANCD2 GP9 ERCC6L PI3 CENPL H3C11 LCP2 CCL19 CFP IL21R GPR55 GP6 CD3E AOAH ITGAL KNTC1 CD83 SFN PDLIM2 LEF1 SLURP2 CHRNB4 HLA-DQB2 PCDH17 PLEK STMN1 TMEM106A LILRA2 ADGRE2 ZNF681 H1-10 ITGA2B ACAP1 CNFN CDCA5 WFIKKN1 CRCT1 TEDC2 PDSS1 KIF14 TMC6 H2BC17 IZUMO1R CLEC6A DAPP1 SNX31 AURKA ECM1 ALG1L2 GPR132 SPNS3 FBXL12 SPN ADORA2A KLRC3 MAP4K1 E2F8 DCK FGD3 DSCC1 IGLL1 GZMA CD180 KIF23 RBP5 LTB4R2 LY75 CD79A MXD3 FOXD4L3 ZNF831 LYL1 ATP12A H2BC21 TNFSF11 ISG20 GRAP RPLP1 BORA TMEM71 DRD5 CSF1R RGS10 TMEM131L SMC2 GPC2 ADCYAP1 CDC25A MYBL1 GSDMC HLA-DQA1 PVRIG DCANP1 CD72 RAD54L IL36RN TGM3 BCAS4 OTOA ARHGAP11A ORC1 VAV1 RRM2 H2AC21 TMEM154 LDLRAD4 KLK11 SP7 LST1 TK1 EPSTI1 S1PR4 SACK1H CXCL13 ABHD17B RDM1 APOBEC3A KLK12 NCCRP1 GNGT2 SPRR2B VRTN KLRD1 OR1L8 NCF2 MS4A14 HELLS ZAP70 TBC1D31 UTY MEI1 TBX21 ICAM3 TMPO UNC93B1 ARHGEF1 ACSM4 ADA HYAL2 RAET1E PIK3AP1 H2AC25 ATP2A3 PSD4 RNASEH2B CD19 XCL1 GPSM3 CHRNA3 ITLN1 RHCG MMP25 CCL18 ZWINT VPREB1 PARPBP SERTAD2 CENPA NCR3 TTC24 IL18BP IGSF21 CLEC4M PLA2G2E OPN1MW ELL3 RPL39 CIP2A GAL3ST2 MADCAM1 P2RX5 NCR1 KLRC1 FAM111B GABRP SHCBP1 GFI1 TARM1 TNFAIP8 FAM111A C1QC RENBP GBP5 MYO1F EVI2B MCM10 ACKR5 IL1A RACGAP1 CLDN10 FANCA CTSV OR5B12 FOXM1 CXCL5 ELOVL4 TNFRSF17 SPC24 IL2RB TAGAP E2F1 CDC45 RORC NPY5R FDCSP LYVE1 COL19A1 ORC6 CYP24A1 APOBR CSAG1 CD38 SHISAL2A BHLHE23 FFAR2 DEFB4A CTSC MCM2 CST7 H3C15 GPR174 CD226 ZNF296 IL17A GNA15 OR4D1 KIR2DL1 CASP1 H2BC9 EMP1 GAL3ST4 NLRC4 SMC4 UPK3B MARCO ADAM19 ARHGAP45 RFX8 FUT7 CD8B2 CKAP2 PTPN22 CYP26C1 TGM6 OIP5 AIF1 BIN2 H2AC7 KIF11 PIK3CG LCE3C KIR2DL3 DSC2 IL2RG HAPLN3 CTSS CCDC195 CCL21 CEACAM5 NCAPG2 H3C2 H3C1 TTC7A H3C8 SIGLEC14 RASAL3 S100A12 H3C13 FLT3 MKI67 SPATA1 P2RY13 HJURP CD2 TNFSF8 RNF222 B3GALT5 CIITA DDIAS TLR6 H2AC15 DNA2 ZNF750 BIRC5 IL24 CRYBA1 KREMEN2 ATAD2 USP1 CENPK TGM7 ARHGAP9 POU2AF1 CD3D SLC7A3 IKZF1 CEACAM7 ETV3L NFAM1 VSIG10L CCR7 FCRL2 DGKA CD300LF FCMR KIR2DL4 APLNR UBASH3A SLAMF8 IL18RAP SPRR3 CDC20 PIK3R6 TPX2 AGAP2 EDEM1 FBXO5 MZB1 ZNF804A NUGGC GPR25 LRRC55 PCSK6 UBE2C CEP55 FRMD1 SKAP1 DNASE1L3 CR2 PIK3CD TBC1D3K HLA-DRB5 CYTIP H2AX GZMK H2AC14 FGFBP1 RIPOR2 FOXN1 SLC11A1 PLEKHG7 SLC9A5 FOXD4L6 RGS13 BATF UHRF1 ADAMTS17 VNN2 CSK SMPD3 CCDC15 PARP15 OR52N4 H2AC16 IGFLR1 PLCB2 LAPTM5 SSTR5 ALDH3B2 HESX1 KNSTRN TNFRSF9 IRF4 GINS2 CACNA1I NOS3 NCF4 OC90 IL12RB1 CENPU RNASEH2A ANKLE1 STAB1 CLCA2 ECT2 RAC2 RASGRP4 KISS1R STIL CD37 HOXC12 EVPL CCR2 PKMYT1 RUBCNL SCARF1 KIFC1 GINS1 CD8A IL36B PLXNC1 HASPIN EPX TNFRSF4 H3C7 NOXO1 H2BC5 LINGO3 NKX2-3 C21orf58 KHDC1L DSG3 ADAM8 PIF1 AKNA AICDA NFATC2 DOK3 CSTB NFE2 MCM4 L1TD1 IL6 HSH2D SLFN14 INCENP BPIFB1 DOCK8 KCNJ18 H1-4 PKD2L1 UGT3A2 KIR3DL1 ATG16L2 H4C3 PRC1 LY75-CD302 ICOS IL2RA SKA3 CALHM1 FMNL1 LMAN1L H2AC4 ITGAE LILRB1 ARHGEF39 TMPRSS9 TBX6 ZNF730 IGLL5 RESF1 TMPRSS4 HES3 LPXN MND1 FANCI SH2D1A CASP5 IL1R2 CYBB P2RY10 PTPRCAP GALR2 TAS2R40 SERPINB1 GPR152 UBE2S SIGLEC7 LCP1 CDCP2 HCLS1 ITGA4 TMPRSS11D CDCA7 GJB2 FOXO6 SLC26A3 H2AC17 FOXP3 CPLX3 WDHD1 PAX5 H2BC18 IL1B AQP3 KCNB2 MRC1 CXCR5 SLAMF6 PCED1B CCR6 P2RY8 STXBP2 STAB2 CHI3L2 CD1C SULT2B1 TIMP1 KIF15 CCDC88B TUBB RMI1 LCE3A TASL SEMA7A C1QA CTLA4 BMF E2F7 PLA2G2F LCE3D SATB2 MS4A6A TOX MAD2L1 H3C12 RNF223 PRR5-ARHGAP8 GALNT7 FCRLA FCRL4 LMNB1 CDH3 HS3ST3B1 CACNG5 CETP ART4 SIRPG RNF138 TIPE2 FIRRM TIMD4 IL17REL IL10 EXOC3L1 TGM1 PIMREG CARD11 HAS1 NETO2 ZNF695 TLR1 PATL2 H4C11 CARD16 KIF20A CLEC4E ARL5C HLA-DQA2 CENPE FEN1 TNFSF4 GCA FAM25C LRRC25 MTA3 TMPRSS11B CHRM4 ATAD5 AFF3 POC1A SLAMF7 PTGDR2 SLA SLCO5A1 P2RY6 TROAP RUNX3 GLCCI1 XCR1 H2BC15 EML6 EBF3 C20orf204 MPL NAIP TCF12 CXCR3 MMP12 MTFR2 CDCA7L ZNF107 RUFY4 FYB1 ARPP21 TNFRSF6B TRAT1 CD80 ARHGDIB IL16 ZNF860 FCRLB UBE2T OR3A2 KLRK1 LYPD3 PRKCQ CD163 TACC3 KLRF1 CDC25C HRK LILRA6 ARHGAP19 CCM2L KRT78 PLA2G4B TMPRSS11F FASLG CD300E FOXD4L1 TCF19 MELK BTLA COXFA4L3 DENND2D FERMT3 CLEC4G PRR5L DLGAP5 BPIFA1 RETN HOMER3 PLA2G7 H4C5 PTGER1 ZGRF1 SP140 RGS19 FCRL6 NLRP12 OR2AJ1 SOCS1 ARHGAP25 IL7 KLF1 CYBA ITM2A CD96 RUMY4 C6orf132 GJD3 AIF1L MYB CD6 IL38 MX2 PRSS16 ADGRG3 XKR5 SLC40A1 ATXN7 FLT3LG IL12B TBC1D10C BACH2 MFNG RECQL4 TCL1A GLTP PTTG2 H2AC19 CLEC12A ADA2 KIR3DL2 OCM EXO1 BRCA2 LBR TESPA1 PIDD1 CD247 CCNA2 IRAG2 TERT LTA TMPRSS11A GP1BA MUC21 FES MAB21L4 SMIM28 DIABLO MYO1G PNOC RUMY2 RNF225 LYN HMMR SIPA1 LIMD2 GAS2 H4C8 PTPRC MUC4 GYPE MS4A7 NOS2 PRIM2 RNASE7 TRIM29 SPIC SSBP2 GPR18 ADGRE1 CD5L EVPLL TFDP2 LILRB3 LY9 MIXL1 LILRA5 CCL22 EPHX3 H2BC13 NEMP2 BTG1 GRAP2 HCST PRKCB IFNA2 CLSPN FBXO43 SIRPB2 PARVG CDCA8 FCGR3A ETS1 LZTFL1 H2AC20 CORO1A PLK4 CXCL6 EDAR KAZALD1 CHIT1 LAG3 MS4A1 PLAC8 SGO1 TOX2 DEF6 FPR1 C6orf15 TXK MPIG6B FOLR3 VIP NEK2 PEAK3 NUP210 NLRX1 BLM KHDC3L ZNF215 MTNR1B MUC5B C12orf56 IL17RA DTL GLYATL2 DNMT3B SELPLG IFNA21 ITIH6 PRF1 FLI1 DPPA4 CDC6 ARHGAP15 SELL ARHGAP4 NCR2 H4C1 DTX1 TPRG1 STK32B KCNA3 FCHO1 CENPO ANKRD55 LY6G6C CCR8 TIFAB TLX1 CMKLR1 BPIFB2 VPREB3 KRT24 ADH7 CR1 CAPN14 ITGAX H1-5 MPHOSPH9 BUB1 RCSD1 CCDC18 NCKAP1L TREML4 BIK CLEC9A GIMAP5 RASGRP2 B3GNT6 SAMSN1 SACK1A LCE3E C4orf46 GPR65 CKAP2L A2ML1 KLK10 IRF8 BRIP1 NLRP11 NFATC3 CEP128 NUF2 CD1B LIME1 RPTN CYTH4 H2AC12 PCLAF CEACAM1 TNFRSF13C GLYATL1B CLEC10A STK17B GPR31 ITGB2 ITK BIRC3 NXPE1 CEMIP ALDH3A1 FCAR TMC8 CD300A NCAPD2 LCE3B CSAG2 PIM2 KAZN UBD PTPN7 GDPD5 CCL25 GBP6 POLQ TNFSF13B LAT IL22 FAM78A PLEKHN1 H4C6 LAX1 ANLN ZP4 GMFG PADI4 JCHAIN MPEG1 SASH3 EOMES KLRC4 NPFFR2 TMEM40 UPK3BL2 ABI3 IL3 GIMAP2 CD244 BTK INPP5D SLC37A2 C1orf116 CXCL9 HLA-DOB FCRL5 TYMS C16orf54 IL36G CCND3 POLE2 RAG1 GP5 CLEC17A TRIM31 CLEC4D CD177 DENND1C VCAM1 GCSAM CCL11 PRDM1 BLNK CLEC2B SUCNR1 PTPN6 CAMK4 CEACAM21 RPS27 RGS18 LAIR1 CENPF CD7 OR9G4 THEMIS ZNF724 CDK1 CEACAM4 ITGAD C5AR2 BARX2 CDH4 LYST TRAF3IP3 PAX1 CHMP7 ST8SIA4 COTL1 NAT14 SACK1C SERPINB9 TIGIT DNTT CDCA2 CD79B OSCAR HMOX1 NEIL3 ZBED2 CDH26 NUSAP1 KRT80 TMPRSS11E CSF3R TRABD2A GTSE1 NCAPH IL23R SNTG1 OR4C6 NXPE4 LILRB2 FGR ACOD1 FUT6 LHX8 CD84 H2BC12L SCN11A PSMB9 SRY LAIR2 IKZF3 FFAR3 SMIM35 CBL RASSF5 PF4V1 H3C3 SBK1 CLEC7A H3C4 THEMIS2 HMGB2 RUNX1 JAK3 CCNF C1orf162 ESPL1 BANK1 GPR15LG GPR171 OR10G2 CRNN SNX20 SLC17A8 CBX2 TGM5 CCL3 ARHGAP30 TREML1 NPVF FCER1G OR13A1 IL2 DEFB103A MEF2B SMAP2 TMEM156 MEFV SIGLEC10 H2AC11 NLGN4X SERPINA9 HLA-DQB1 KIF18A GZMM DEPDC1B POU2F2 WDR76 GDF3 PHGR1 PITPNM2 FPR2 KIF2C TMEM26 MMP20 H2BC12 OR56B1 NPY1R ASF1B LRTM1 KIF22 SPI1 IL17F UBASH3B KNL1 LGALS9C DEPDC1 E2F2 CCNB2 CD1D KBTBD8 TLR8 PRG3 RASGRP1 SH2D2A H3C10 CD209 PRR11 FAM153A LILRB5 DIAPH3 ACP7 DEFB4B SIGLEC1 PITPNM3 LILRA4 CD69 COLQ CD53 PLCG2 CD160 H4C13 RFPL4AL1 C11orf16 TNFRSF13B SPAG5 XRCC2 SLAMF1 CNOT6L WSCD1 RAET1L NR5A1 LYPD8 DCP2 HIVEP3 SEMA3D PDCD1 EMB IL36A RAD54B GRAPL MYBL2 SPINK4 PRSS22 TBXAS1 CD1A MCM6 ARL4C B4GALNT2 H4C12 TBC1D3 CNR2 SIT1 FCER2 CDK6 NCAPG IKZF2 TAC1 DEFB103B BCL11B RAD51AP1 EPHA8 PSTPIP2 CD3G TP53 CARMIL2 N4BP2 HLA-DRA TNFRSF25 TNF MCOLN2 CAPS2 GMIP ZC3H12D CENPH PDE2A SIGLEC12 LGALS4 SERPINB13 ARL11 S100A7 MTF2 LCN2 TOP2A CYP2U1 CCL4 MAFB CEACAM16 F2R SCGB1D1 RAB42 FCRL1 TICRR ITGB7 TYROBP PLEKHG1 CCL1 CARD9 PITX1 DSC3 HCK LYPD2 IL10RA HTR3A TSPAN32 NKX3-2 SERPINB7 MS4A12 PTPRH NIBAN3 CCL14 CRIPTO PSMB11 ADRA1B ZNF101 MCUB XYLT1 UGT1A7 OR6S1 BLK NCF1 IL34 CPVL CALHM6 C15orf62 ACSM6 DOCK10 HMGA1 SIGLEC11 SGO2 CXCR4 IL26 FZD10 KRT9 H2AC6 NKX2-6 CD28 C1QB HDAC7 PPBP GJB3 NUP155 H2AC13 ANXA2R SCML4 ICAM2 RASSF6 AMTN ANKRD44 OR5AK2 CSAG3 PLA2G2D IL23A TRIM59 UMODL1 DMRT2 CENPI HVCN1 SKA1 TP53AIP1 TRAPPC3L CD68 CCDC88C ZNRF1 TLR10 EVL AIM2 CD207 EMID1 AIRE LILRA1 ALOX5 MCM5 NDST3 SCIMP FHOD1 PAX9 SPRR1B KIF18B IKBKE CCNB1 PHOX2A

Column: 13293_2019_278_MOESM4_ESM.xlsx-Gene-Chr-Association-Synonym
Genes (45): H2AC19 H1-4 H3C8 H2BC3 H2BC12L H2BC14 H2AC8 H4C6 H4C13 RESF1 H2AX H1-5 H2BC18 H2BC7 H3C2 H2BC17 H2AC15 H2AC21 H2BC13 H2BC6 H3C7 H2BC9 H2AC12 H3C10 H2AC13 H2AC6 H2AC11 H3C4 H4C1 H3C3 H2BC10 H3C15 H2AC17 H4C4 H2BC15 HROB H4C14 H2AC4 MAB21L4 H2AC14 H1-3 H3C11 H2AC16 H4C3 H2AC7

Column: 13293_2019_278_MOESM1_ESM.xlsx-Xgenes-DEF_data-Gene_name
Caption: and pseudoautosomal regions (PAR) were downloaded from the HUGO Gene Nomenclature Committee (HGNC) database [**1**]  Additional file 1. XY genes, DEF data and manual system annotation. This Excel file contains 4 sheets: 1 for codes and numerical analysis, and 3 sheets for the DEF data collection on X-, Y-, and PAR-linked genes. It formed the basis for Table 1
Genes (821): PNMA3 IRS4 GPR173 FMR1NB NONO NXF3 AWAT2 GEMIN8 MBNL3 CT47A10 ZNF674 GABRE TGIF2LX NDUFA1 GPRASP2 NXF2B SLC38A5 APEX2 FAM236C PABIR3 CLCN5 ATG4A CTAG2 PCSK1N GPRASP1 PNMA6E RAB9B TCEAL9 CT45A3 BCAP31 RLIM VCX2 MTMR8 ARMCX1 ZCCHC12 KIAA1210 AMER1 SYTL4 ALG13 MAGEA8 GPM6B RAB40AL PRKX XPNPEP2 PRR32 CCDC160 BMX ARMCX5 STS ITM2A TCP11X2 FAM47B RPL36A CT45A8 TCEAL5 DCAF12L1 DOCK11 TEX13B CT47A2 MAGEA9B CDX4 MAGEB18 RNF113A ASB11 F8A3 MAGED4 MAGEA10 MAGEB10 RRAGB EDA COL4A6 TCEAL7 SNX12 ACSL4 FUNDC2 GAGE12B TMEM35A GPRASP3 GNL3L HPRT1 DCAF8L2 SOWAHD SH3KBP1 BEX1 SH3BGRL DUSP9 SRPX2 SLC6A14 TNMD ARX PLP1 KLHL4 UBE2A OFD1 PRAF2 GPR82 MED14 OPHN1 GAGE2B BEX4 HNRNPH2 TRO P2RY4 AKAP14 UTP14A KLHL34 FAM133A FAM236A SUV39H1 PRPS2 PNMA6F ARHGEF6 CYSLTR1 CSAG3 DKC1 CASK SYTL5 F8A1 COL4A5 AMOT G6PD AVPR2 HEPH NBDY BRCC3 BGN SPIN4 GK GPC3 RTL3 PAGE5 CLDN2 CXorf49B MAGEA3 DMRTC1B STK26 HSFX2 MAP7D3 WWC3 ATP11C ZCCHC18 SLC35A2 CDKL5 CT47A8 ARHGEF9 TEX13C CT45A9 FAM9B NLGN4X MAGEC2 FGF13 EFNB1 TENT5D PLP2 GTPBP6 SLC25A53 NCBP2L KLHL15 SPIN2B ANOS1 RPL10 PNMA6A TCEAL3 SSR4 YIPF6 TMSB15A GPR101 RBMX XAGE1A NXF2 MAGEB5 PNMA5 PDZD11 TCEANC ARSH GCNA PAGE2 CT47A6 ACOT9 TIMM8A TMEM31 PIM2 IRAK1 F8 PRICKLE3 APOOL PQBP1 PLS3 CHST7 MAGEE2 UBE2NL TBC1D25 PNCK BCLAF3 MAGEA1 CXorf66 RNF128 GPR143 GDI1 THOC2 ATRX MAGEA4 RAB9A SLC6A8 TRAPPC2 CD99L2 SPANXN5 TCEAL4 MAGT1 NHSL2 SLC9A6 MAGEB4 ARL13A GATA1 JADE3 YY2 TSC22D3 RTL8B GAGE12G CFAP47 AKAP17A ASMT TFDP3 IL1RAPL1 WDR45 DMRTC1 TMSB4X IKBKG ELF4 SPANXN1 SCML2 AFF2 PRRG3 AGTR2 TAF9B H2AB1 PAGE4 FHL1 PCDH11X MAOA DNAAF6 RPA4 RAP2C MSN MCF2 GYG2 MTCP1 LONRF3 MAGEB17 ACE2 PAGE3 TREX2 FGF16 TENM1 PAK3 CD99 TSPAN7 MAGEE1 SLC16A2 ZC3H12B IL13RA1 HCCS ZNF75D SPANXB1 CT47A11 IL9R PWWP3B CENPI ZDHHC9 CETN2 SMARCA1 AKAP4 AMELX FAM120C IL13RA2 CLDN34 GABRQ MAOB PHF6 IGSF1 RHOXF2 GPR34 VCX3A UPRT FAM156A TCP11X1 VSIG4 DDX53 TEX11 ZBTB33 FUNDC1 CACNA1F GPR119 DACH2 CT47A1 NRK GPR174 MAGEA12 ZCCHC13 FOXR2 MAMLD1 EOLA1 TSR2 CYLC1 UBL4A SMS RBMXL3 RBM10 PDZD4 CBLL2 MAGEA6 MORF4L2 CT45A5 CCNB3 ERCC6L CENPVL3 HTATSF1 HSFX4 MSL3 GUCY2F GPC4 TIMP1 KLF8 UXT GLOD5 MAGED4B BEX2 NUP62CL WNK3 FAM50A ARMCX6 AMMECR1 SPANXC HAUS7 CNKSR2 SSX2B SRPX SCML1 USP51 KDM6A CA5B FATE1 TCEAL2 BEX5 VCF2 GLUD2 SSX3 EBP PTCHD1 ZXDA SMIM10L2B H2AP PCYT1B MAGEB2 PPP1R2C PAGE1 OPN1MW MORC4 RTL9 IGBP1 MBTPS2 GLA LRCH2 SOX3 CAPN6 RHOXF2B EIF1AX RENBP MOSPD2 RPS6KA6 ATP7A XIAP NKAP MID1IP1 ATXN3L DCX NDUFB11 PBDC1 USP11 CLTRN KCND1 GAGE12C TBL1X H2AB2 XAGE5 MAGEA11 OTC PGK1 ZNF41 WDR13 BCORL1 PPP2R3B TMEM255A VAMP7 SRPK3 PABPC5 GLRA2 ZNF81 ZNF280C TRPC5 SATL1 MAGEC1 SSX4B MAGEB6 CXorf49 CT47A4 SPRY3 FRMPD4 ESX1 ARHGAP36 FTHL17 BMP15 PIGA RPGR CT47A7 CT45A7 MAGEA2 LAMP2 ITIH6 HSFX3 SLC7A3 ZNF185 GAGE12E POF1B CCDC120 SSX7 ARSD RIPPLY1 FRMPD3 MAGEA2B GSPT2 FAM236D ATP1B4 APLN GAGE2A PABPC1L2A ATP6AP1 ETDC FAAH2 PABIR2 GAGE12H PHF8 ZNF449 TMEM187 FOXP3 RIBC1 HDAC8 FANCB XKRX TAF7L RAB41 GAGE13 KIF4A PHKA1 TMSB15B CHM WAS FLNA DHRSX IDH3G P2RY10 TXLNG ELK1 OPN1MW2 GAGE2E TCEAL6 CTAG1B SHROOM2 VCX3B RAI2 HMGN5 C1GALT1C1 VCX LAS1L CT55 GRIPAP1 MPP1 CXCR3 RTL4 NKRF TSPAN6 CT45A2 RPS6KA3 HS6ST2 OPN1LW NUDT10 MID2 H2AB3 WDR44 SMIM10 PASD1 FRMD7 FAM9A EGFL6 PFKFB1 PGRMC1 TASL DLG3 GPR50 PSMD10 KCNE5 PPEF1 MCTS1 ADGRG4 RGN CT45A6 XK SPANXA2 SMC1A TCEAL8 LHFPL1 DGKK ZXDB CXorf58 GRPR ARMCX4 GAGE2C EMD CTAG1A HSD17B10 OCRL CXorf38 MPC1L NLGN3 GAGE10 SHROOM4 NXT2 ADGRG2 TEX13D SPACA5 IL1RAPL2 HMGB3 CUL4B SPIN3 RAB33A SSX4 CT45A10 TFE3 ZMAT1 REPS2 RBM3 PCDH19 SUPT20HL1 SLITRK4 ZNF630 HTR2C LDOC1 APOO ITGB1BP2 MAGIX CXorf51B TRMT2B ARAF SASH3 F8A2 TSPYL2 USP27X TAB3 NAP1L2 NHS TKTL1 CRLF2 AP1S2 TLR7 POU3F4 SMPX VEGFD ATP2B3 DCAF12L2 HSFX1 ARMCX2 IL2RG PRRG1 SPANXN2 LAGE3 ENOX2 GAGE12J NOX1 SH2D1A SSX1 CD40LG CCNQ RADX FMR1 FAM236B SSX5 RHOXF1 GAGE12D NUDT11 HDX MID1 TAF1 IDS OGT OTUD6A SERTM2 IQSEC2 MAGEB1 NDP FAM199X CCDC22 GJB1 DMD LANCL3 ARR3 EFHC2 ZBED1 CT45A1 NR0B1 SAT1 IL3RA ARSL HDAC6 RAB40A ASB12 MTM1 FAM3A CT83 PHEX ZFP92 H2BW1 RAB39B DUSP21 AIFM1 GAB3 CENPVL1 MAGEB16 MAP3K15 SYP ZNF182 ABCB7 GABRA3 NYX TMEM185A STARD8 FAM47C GAGE12I MOSPD1 MED12 XAGE2 SPACA5B NEXMIF PGAM4 OPN1MW3 SPANXN4 FAM9C CXorf51A ZC4H2 PIR SLITRK2 RTL5 SLC25A43 PLXNB3 SPIN2A ARSF PORCN HUWE1 NSDHL DNASE1L1 BEND2 ATP6AP2 UBA1 RTL8A ZNF711 SLC10A3 SYN1 CSAG2 ETDB ARHGAP4 VSIG1 ACTRT1 EOLA2 MAGEC3 DRP2 TLR8 RBMX2 MXRA5 AR SLC25A5 CNGA2 ASMTL PLXNA3 TMEM47 SPANXD ASB9 TEX28 FAM156B DIPK2B KLHL13 PPP4R3C XG XAGE3 USP26 PIN4 CHIC1 MAGEB3 CSF2RA RPS4X P2RY8 MAGEH1 DGAT2L6 PLCXD1 MAGEA9 RP2 ZNF157 KDM5C FGD1 OR13H1 ZFX RTL8C MAP7D2 TIMM17B PUDP NLRP2B GAGE1 TEX13A ABCD1 CT47A3 NALF2 CPXCR1 CMC4 DIAPH2 CLCN4 CSTF2 VGLL1 UPF3B GAGE2D CTPS2 COX7B CDK16 SSX2 SLC25A14 GRIA3 ARMCX3 TMLHE CSAG1 VBP1 ALAS2 AWAT1 BCOR RS1 CT47B1 PDK3 L1CAM SERPINA7 ZIC3 MMGT1 STAG2 TBC1D8B LUZP4 CT47A12 SLC25A6 EDA2R SPANXA1 SPANXN3 F9 HCFC1 OTUD5 MAGED2 SHOX GPKOW CT47A9 RBBP7 POLA1 VMA21 DCAF8L1 PHKA2 EZHIP CHRDL1 RBM41 SYAP1 SAGE1 PLAC1 CT47A5 TCEAL1 PDHA1 RPL39 ZNF275 H2BW2 MAGED1 EIF2S3 UBQLN2 SMIM10L2A FOXO4 ARHGAP6 GAGE12F BRS3 KRABD4 BRWD3 DYNLT3 TBX22 PAGE2B MECP2 MTMR1 CLIC2 XAGE1B PABPC1L2B NAA10 NAP1L3 CITED1 PRDX4 LPAR4 USP9X FAM47A PJA1 CXorf65 ZRSR2 CFP ERAS PRPS1 ZMYM3 BEX3 S100G STEEP1 SLC9A7 PNPLA4 TMEM164 DDX3X ZDHHC15 BTK INTS6L

Column: 13293_2019_278_MOESM1_ESM.xlsx-Ygenes-DEF_data-Name
Genes (62): SHOX BPY2B VCY PPP2R3B ASMTL RBMY1E SLC25A6 ZBED1 GTPBP6 BPY2 EIF1AY PCDH11Y BPY2C CDY1 CDY2A IL9R DAZ3 P2RY8 CD99 DHRSX TSPY4 CSF2RA CDY1B RPS4Y2 CDY2B NLGN4Y RBMY1J TBL1Y PRY2 PLCXD1 TSPY2 USP9Y TGIF2LY DAZ2 AMELY TMSB4Y TSPY3 ASMT DAZ4 ZFY IL3RA DAZ1 TSPY10 DDX3Y RBMY1B KDM5D PRY TSPY8 SPRY3 RPS4Y1 UTY SRY RBMY1A1 RBMY1F VAMP7 VCY1B HSFY2 TSPY1 AKAP17A RBMY1D HSFY1 CRLF2

Column: 13293_2019_278_MOESM1_ESM.xlsx-PAR-DEF_data-Gene_name
Genes (27): GAGE7 IL9R GAGE8 ZBED1 GAGE5 GAGE4 GAGE2C CD99 SPRY3 SLC25A6 VAMP7 PPP2R3B GAGE2B ASMTL GAGE2D CRLF2 GTPBP6 AKAP17A P2RY8 IL3RA GAGE12I SHOX DHRSX PLCXD1 ASMT CSF2RA GAGE6

Column: 13293_2019_278_MOESM2_ESM.xlsx-doubtful_ISRG-name
Caption: From May **2**  Additional file 2. Doubtful cases discarded as ISRG. This Excel file contains three sheets; the first for codes, the second provides 23 genes that were pre-selected as candidate ISRG, but did not pass the Bgee filter, and the third sheet presents a 79-item list of the 2008 Fish publication with updated information and the system code assigned by us, in accordance with Additional file 1
Genes (22): RAB9A HNRNPH2 MTCP1 HCFC1 ZC3H12B NONO DKC1 NKRF RBMX BCOR MTMR1 AP1S2 MOSPD2 RPS6KA3 ZXDB ZRSR2 RBM10 WDR45 DDX3X OFD1 ZXDA BRWD3

Column: 13293_2019_278_MOESM2_ESM.xlsx-Fish_NatRevImmunol2008-gene
Genes (49): IL13RA2 BEX3 GATA1 HDAC8 NXF3 CD99 MED14 USP26 DUSP21 PRKCI ARHGAP1 TIMP1 CD40LG MTCP1 IGBP1 FOXP3 USP27X NR0B1 AR VSIG4 ELK1 NRK CXCR3 UBE2A USP11 CFP TAF1 IRAK1 IL9R IL2RG GAB3 CYSLTR1 IGSF1 RPS6KB1 TLR8 CDKL5 UBA1 PAK3 DUSP9 HDAC6 AGTR2 ITGB1BP2 BTK CSF2RA TLR7 NXF2 WAS USP2 CDX4

Column: 13293_2019_278_MOESM2_ESM.xlsx-Fish_NatRevImmunol2008-current_nomenclature
Genes (65): ARHGEF9 CSF2RA USP11 PAK3 ELK1 USP27X TLR8 USP51 TLR7 IGBP1 IRAK1 UBE2A CD99 CDX4 CFP DUSP21 MED14 NXF2B USP26 BTK MTCP1 ARHGAP4 ARHGEF6 FOXP3 TAF1 ITGB1BP2 ADGRG4 USP9X GPR119 UBA1 IL9R HDAC6 BEX3 TIMP1 MAP3K15 IKBKG AR NXF2 GPR174 IL13RA2 CYSLTR1 EIF1AX BMX PPP2R3B GATA1 CD40LG SMARCA1 NRK DUSP9 AGTR2 VSIG4 CDKL5 IGSF1 RPS6KA3 EIF2S3 GPR101 CXCR3 NR0B1 HDAC8 GPR50 NXF3 NKRF IL2RG GAB3 LPAR4

Column: 13293_2019_278_MOESM3_ESM.xlsx-X-ISRG-Name
Caption: A total of 56/882 (6.**3**)  Additional file 3. X-linked ISRG. This Excel file contains 2 sheets; the fist with a code key and the second with DEF data, XCI status and sex-biased expression for each ISRG. It formed the basis for Fig. 2 and Additional file 7
Genes (53): SASH3 NXT2 P2RY8 IL9R GPR174 NKAP DOCK11 TMSB4X IL2RG CD99 CD40LG IRAK1 ITM2A AKAP17A MSL3 ARHGAP4 CYBB MPP1 TLR7 VSIG4 CCDC22 NOX1 PIM2 TSC22D3 MSN IL1RAPL2 CSF2RA WAS TFE3 ARHGEF6 CXCR3 OTUD5 VAMP7 TASL P2RY10 IL13RA1 APEX2 SEPTIN6 TAB3 CFP IL13RA2 SH3KBP1 GAB3 IL3RA ELF4 CRLF2 BTK SH2D1A ZBTB33 FOXP3 CYSLTR1 TLR8 IGBP1

Column: 13293_2019_278_MOESM7_ESM.xlsx-XY-ISRG_XCI-SexBias-Unnamed_2
Caption: [29]. The two PAR2 ISRG were subject to XCI, but had different expression profiles; VAMP**7**  Additional file 7. ISRG expression bias summary. This Excel file contains 1 sheet that corresponds with Table 4 within the main text and provides the specifications of Table 4
Genes (11): CSF2RA DDX3Y KDM5D CD99 IL3RA IL9R AKAP17A P2RY8 TFE3 CD40LG TMSB4X

Column: 13293_2019_278_MOESM7_ESM.xlsx-XY-ISRG_XCI-SexBias-sex-bias_expr
Genes (11): SH3KBP1 SEPTIN6 GAB3 TASL ARHGAP4 ELF4 CFP DOCK11 MSN NKAP VSIG4

Column: 13293_2019_278_MOESM7_ESM.xlsx-XY-ISRG_XCI-SexBias-Unnamed_4
Genes (32): FOXP3 TAB3 MSL3 BTK CYSLTR1 TLR8 GPR174 OTUD5 VAMP7 CXCR3 IKBKG NOX1 ITM2A WAS IL1RAPL2 CYBB ZBTB33 IL13RA1 NXT2 CCDC22 TLR7 PIM2 APEX2 P2RY10 IRAK1 ARHGEF6 IL13RA2 SASH3 IL2RG IGBP1 SH2D1A TSC22D3

Column: 13293_2019_278_MOESM6_ESM.xlsx-Overlap_Analysis-Gene
Caption: a third thereof were detected by at least 2 approaches (Table 3, Additional file **6**)  Additional file 6. Approach comparison. This Excel file contains 1 sheet that lists all X-linked immune genes detected by the three methods and shows per gene which method detected the gene. It formed the basis for Table 3 and Fig. 4
Genes (122): GPR174 GPR82 NLGN4X NKAP GATA1 ATP7A SH2D1A OTUD5 ITM2A GPC3 SOWAHD NXT2 FAM3A RAB33A IL13RA2 ZBTB33 IL9R EDA GLA SEPTIN6 SH3KBP1 GDPD2 BTK PGRMC1 PQBP1 BCAP31 DDX3X VSIG4 MID1 RTL8C FLNA CD99L2 NLRP2B IRAK1 CCDC22 HUWE1 PSMD10 CSF2RA FAM9C CD40LG EFNB1 G6PD RAP2C TSC22D3 PDZD11 TFE3 NOX1 LDOC1 TIMP1 SASH3 MSL3 TASL IKBKG MAGT1 L1CAM CYSLTR1 CYBB ELF4 MID2 OPN1MW PIM2 TLR8 SLC7A3 FRMPD3 CSAG1 PRDX4 TAB3 FOXP3 IL13RA1 TLR7 IGBP1 CRLF2 VEGFD ATP11C DOCK11 MPP1 DNASE1L1 XG CFP ARHGEF6 RENBP ATP6AP1 PAK3 RPS6KA3 TSPAN6 CD99 CXCR3 TENM1 MSN AKAP17A ERCC6L CACNA1F IL2RG MOSPD2 PRKX P2RY10 CENPI NONO PIR RAB9B CSAG2 HPRT1 ALAS2 LAMP2 P2RY8 ATP6AP2 GAB3 IL3RA HMGB3 ITIH6 APLN AP1S2 XIAP CITED1 VAMP7 CSAG3 RPL39 ARHGAP4 APEX2 TMSB4X KIF4A WAS
